Paper: PMC8874334
Gene lists read by software from the paper's tables and supplementary files (Rummagene). Names were converted to human gene symbols, whatever the organism studied; row order is not kept.

Column: DataSheet3.docx-0-Probes
Caption: Click here for additional data file
Genes (332): CA1, HOXD1, GUCA2A, ABHD3, ENPP6, SCGB2A1, MEP1B, FUCA1, SLC26A2, LYPD8, TSPAN1, SLC9A2, CAPN5, SLC17A1, IGSF9, TNFRSF12A, SIAE, SLC23A1, FCGBP, ACKR2, PLCD1, NXPE1, BTNL8, ZG16, AMPD1, CCDC152, SEMA6A, SLC9A1, NFE2L3, ABCB11, MT1M, SPIB, PRKG2, STYK1, USP2, PTPRH, PPP1R14D, CDH3, KRT20, CA2, SLC25A34, ZBTB7B, SLC13A2, SLCO4A1, DHRS9, TM6SF2, MB, TPSG1, NAALADL1, LDHD, TMEM253, SGK2, PDE6A, ASPG, RHBDL2, NR1H4, CDHR2, SI, ALPI, PCK1, MADCAM1, EDN2, MEP1A, GGT6, PGM1, TMEM37, DNAI4, ISX, PBLD, HSD17B2, HS3ST6, CEACAM1, CNNM2, B3GALT1, NAAA, AKR1B10, CA12, APPL2, MT2A, AQP8, VIPR1, FABP1, INSL5, SRI, BCAS1, SLC16A9, DUSP21, SLC25A20, ANPEP, ATP8B1, HHLA2, BMP2, CES2, RPL10L, CD177, SLC17A4, FAM151A, SLC35D1, TRIM29, MYPN, ARL14, HRCT1, CDKN2B, LIPH, CAPN9, PKIB, SLC51A, RBM47, G6PC1, CLCA1, ENAM, RETSAT, DHRS11, EPB41L4B, TRIM40, MGLL, SLC17A8, KCNE2, MYH15, OTOP2, CDC25B, RILP, SLC44A4, PTGER4, SMPD3, KLF4, PTGDR, MGAM, MUC4, ENDOD1, RNF152, AHCYL2, B3GNT7, NR5A2, GDPD3, ATOH1, TDP2, ABCG2, HAPLN1, GPT, GPA33, SLC51B, ITM2C, CA7, SLC36A1, NEURL1, BARX2, TRPV3, FABP2, MOGAT2, SLC4A4, MT1G, SLC30A10, TRPM6, TMCC3, MARVELD3, C1orf210, SLCO4C1, PYY, SPINK2, PTGDR2, SLC41A2, MS4A12, CASP5, BEST2, CYP2B6, STBD1, CHP1, MALL, PDX1, SLC52A1, TUBAL3, FOXQ1, CPT2, ETFDH, DAO, SLC5A11, MT1X, ST6GALNAC1, CLCA4, GSTA1, RDH5, EDN3, B4GALNT2, MUC2, DHDDS, SLC1A1, CD163L1, SLC22A5, DPF3, TTLL6, LRRC66, PEX26, TINCR, CASP7, CA4, GCNT2, LGALS2, GPD1L, AOC1, SLC26A3, GPR15, BTNL3, ST6GALNAC6, FEV, NR3C2, BLACAT1, SMPDL3A, ADH1C, PAPSS2, CNTFR, DISP2, S100A11, SEMA6D, HSD11B2, UGT2A3, TLCD2, SLC9A3, CFD, COXFA4L3, TGFBI, TRIB3, GCNT3, NHERF4, BEST4, HPGD, KRT9, PLAC8, MMP28, ENHO, PGCKA1, CREB3L3, SST, CLDN23, RHOF, NEU4, DMRTA1, CWH43, TAT, TTC22, CES3, LAMA1, PCSK5, DRD5, SCIN, DHRS7C, HSD3B2, CCL28, CEACAM7, PIGZ, PAQR5, DNASE1L3, BMP3, GBA3, VSTM2A, GUCA2B, CHST5, ENTPD5, GCG, LIMA1, ERLN, CHP2, MAOA, IQGAP2, CNNM4, UGT2B15, TPH1, C11orf86, ACVRL1, ETHE1, GNA11, PLCE1, MYO1A, PADI2, CLMN, HTR4, ITLN1, C1orf115, TMEM72, KRT80, CLDN1, UGDH, PXMP2, CHGA, P2RY4, SCNN1B, ZNF575, TMEM171, FMO5, MOB3B, SMOX, APOBR, GPR15LG, PHLPP2, ARHGAP44, LRRC19, DSC2, MT1F, SULT1A1, PAG1, NXPE4, ACOX1, SLC22A23, PRSS22, SLC13A1, SULT1B1, HEPACAM2, ETV4, XDH, CDHR5, ATP13A4, GDPD2, AKAP19, CLDN8, ACADS, BRINP3, LGALS4, VSIG2, TMEM220, ADTRP, B3GNT6, MT1E, SLC6A19, P2RY1, SLC4A10, VILL, P2RX4, BCAR3, CHAD, TEX11, KHDRBS2, B3GALT5
